Paper: PMC12639818
Gene lists read by software from the paper's tables and supplementary files (Rummagene). Names were converted to human gene symbols, whatever the organism studied; row order is not kept.

Column: main.nxml-Table_1-Kidney_no; main.nxml-Table_2-Kidney_no; main.nxml-Table_3-Kidney_no; main.nxml-Table_4-Kidney_no; mmc1.pdf-5-Kidney_no
Genes (19): KRT1, KRT10, KRT14, KRT15, KRT16, KRT17, KRT18, KRT19, KRT20, KRT23, KRT24, KRT25, KRT26, KRT27, KRT3, KRT4, KRT5, KRT7, KRT9

Column: mmc1.pdf-2-NPNT
Genes (10): CDH1, CHDH, EGF, F11R, KIT, OCLN, PTPRM, SEMA3F, THBS1, VEGFA

Column: mmc1.pdf-3-CD-Intercalated
Genes (21): CA12, CDH1, CELF2, CLNK, DGKI, IL18, MAGI1, MAGI3, NEBL, PACRG, PDE1C, PDZD2, PLCG2, PPM1E, SHOC1, SLC26A4, SLC26A7, SLC35F3, SLC4A9, TFCP2L1, TMEM213

Column: mmc1.pdf-3-CD-Principal
Genes (23): ADGRF5, AQP2, ATP6V0D2, ATP6V1C2, CA12, CACNB2, CDH1, CLNK, EGF, GALNT17, IL18, KLHL3, MAGI1, NRXN3, PACRG, PDE1C, PTGER3, PTPRJ, RHBG, SCNN1A, SLC4A1, SLIT2, TMEM117

Column: mmc1.pdf-3-Unnamed_0
Genes (21): ABTB2, ADAMTS17, ATP1B1, CACNA2D3, CACNB4, CCSER1, CLDN4, ERBB4, ESRRG, FGF13, FMN1, GATA3, KCNIP4, KRT19, LHX1, SCN2A, SLC12A3, TMEM52B, TRPM6, TRPM7, WNK1

Column: mmc1.pdf-3-DT-Papillary
Genes (18): APCDD1L, ARL15, CADPS2, CD2AP, CDH1, COBLL1, DCDC2, GLS, GNA14, GRIP1, ITGA2, JAM3, KAZN, KCNIP4, MECOM, MID1, PDE4D, SPIRE1

Column: mmc1.pdf-3-Unnamed_1
Genes (20): AKAP12, ARHGAP26, BMPR2, CDH5, DOCK4, ENG, EPAS1, ERG, FLT1, LDB2, PECAM1, PITPNC1, PLAT, PLPP3, PTPRM, SH3RF3, SHANK3, ST6GALNAC3, TACC1, TCF4

Column: mmc1.pdf-3-EC
Genes (24): BMPR2, CAMK1D, CD34, CHST11, EBF1, EMCN, ENG, EPAS1, FLT1, IGFBP5, ITGA8, KDR, LDB2, MEIS2, NRG3, PECAM1, PLPP1, PLPP3, PTPRB, RAPGEF4, RBMS3, SYNE1, TGFBR2, ZEB1

Column: mmc1.pdf-3-Immune
Genes (24): ADGRE5, ANKRD44, ARHGAP15, CCND3, CD4, CD86, CELF2, CYTH1, DOCK10, DOCK2, DOCK8, ELMO1, FNBP1, GPC5, INPP5D, ITGAM, ITGAX, MBNL1, MYO1F, MYO9B, PRKCB, PRKD1, PTPRC, SMCHD1

Column: mmc1.pdf-3-Unnamed_2
Genes (21): ARHGAP6, CACNA2D3, CASR, CCDC148, CCSER1, CLCN5, ENOX1, ERBB4, ESRRG, HIP1, IRX1, NEBL, PDE1A, PKP4, PLCB1, PLCE1, POU3F3, SIM2, SLC12A1, SLC9A3, UMOD

Column: mmc1.pdf-3-Unnamed_3
Genes (23): ABCC2, ABLIM2, ATP10A, CLIC5, COL4A3, DPP6, DST, FMN2, FRY, MAGI2, NFASC, NPAS3, NPHS1, NTNG1, PARD3B, PLA2R1, PODXL, PTPRO, PTPRQ, SLC22A6, ST6GALNAC3, VEGFA, WT1

Column: mmc1.pdf-3-Proximal
Genes (22): A2M, ACSF2, ACSM2A, ACSM2B, ANK2, CACNA1C, CUBN, FTCD, LRP2, PAH, PDZK1, PLEKHA5, PTH2R, RAB11FIP3, SLC13A3, SLC17A1, SLC22A8, SLC27A2, SLC4A4, SPP1, SYNE2, TINAG

Column: mmc1.pdf-3-Stromal
Genes (24): A2M, ACTB, AKAP12, B2M, CACNA1C, CALD1, COL1A1, CRISPLD2, EBF1, EEF1A1, ELL2, FOSB, IGFBP5, MEIS2, PDGFRB, PRKG1, PTMA, RBMS3, SLC38A2, SLIT3, TACC1, TIMP1, TIMP3, VIM

Column: mmc1.pdf-4-Gene_symbol
Genes (11): DNAJA1, DNAJB6, EIF5, GAPDH, HSP90AA1, HSP90AB1, HSPA4L, HSPA9, HSPD1, HSPH1, MIDEAS

Column: mmc1.pdf-6-Correlation
Genes (10): DNAJA1, DNAJB6, EIF5, HSP90AA1, HSP90AB1, HSPA4L, HSPA9, HSPD1, HSPH1, MIDEAS
